Paper: PMC4310725
Gene lists read by software from the paper's tables and supplementary files (Rummagene). Names were converted to human gene symbols, whatever the organism studied; row order is not kept.

Column: v1.xml-Table_1-GIST882_and_GIST-T1
Genes (25): SNU13, ARCN1, RPS8, PSMB2, RPS9, RPS17, RPS18, CHD4, EIF3A, PSMA3, RPS7, AQR, U2AF2, SRSF3, RPL31, RPS29, RPS27A, PSMD1, PHB2, RPL5, RPS13, POLE, RPL23A, CDC37, RPS15A

Column: v1.xml-Table_1-GIST882_only
Genes (30): PHB1, TSG101, AFG3L2, RPS14, SNRNP200, TPR, PSMC1, HNRNPK, PABPN1, SNRPD2, PSMA6, PTPRCAP, PSMA1, MTOR, USP39, RPL34, HNRNPU, EIF3F, SNRPD1, RPS3, RPS19, KARS1, COXFA4L2, VCP, RPSA, UBC, TUBB, EIF1AX, RPS6, DYNC1H1

Column: v1.xml-Table_1-GIST-T1_only
Genes (31): PRPF3, NIFK, EIF4A3, RPS3A, PSMC4, U2AF1, RUVBL2, RPS11, EFTUD2, SNRPE, ATP1A1, MLXIP, RPAP1, EIF2S2, NUP205, ABCB7, RPS4X, RNPS1, COPS2, GPN3, POLR2F, RBM8A, NCBP2, RPS10, EIF5B, RAN, RPL6, RPL7, EIF3H, HSPE1, PSMA2
